Paper: PMC4131753
Gene lists read by software from the paper's tables and supplementary files (Rummagene). Names were converted to human gene symbols, whatever the organism studied; row order is not kept.

Column: NIHMS55280-supplement-1.docx-0-Gene
Caption: Full lists of members and affiliations appear in the **Supplementary Note**
Genes (24): ABI1, ACBD5, ANKRD26, ARHGAP21, ARMC3, C10orf67, GAD2, GPR158, KIAA1217, MASTL, MKX, MPP7, MSRB2, MYO3A, ODAD2, OTUD1, PDSS1, PIP4K2A, PRTFDC1, PTCHD3, PTF1A, RAB18, THNSL1, YME1L1

Column: NIHMS55280-supplement-1.docx-1-Gene
Caption: Full lists of members and affiliations appear in the **Supplementary Note**
Genes (27): APAF1, ASCC3, BAIAP3, CCDC154, CFAP206, DCLK2, DOCK2, EYS, GBF1, IFT70A, LILRB3, NCAPG2, NOTUM, NR2C1, PAH, PATL2, PIWIL3, POLL, RFPL2, RSPH14, SRRM2, STAB2, STARD9, TP53BP1, UBR1, VIPR2, XPO5
